Source: Rummagene, which extracts columns of genes from supplementary tables. Genes are given as human symbols even where the study used another organism, and not in the table's order.

Genes (1200): ABCC8, ABCF2, ABHD18, ABI1, ABT1, ACKR3, ACLY, ACSM3, ACTB, ACTG1, ACTR10, ACTR1A, ACVR2B, ADAM10, ADCY3, ADNP, ADORA1, ADORA2B, AGFG1, AGO1, AGO2, AGO3, AGPAT5, AHNAK, AHR, AHSA1, AK2, AKAP11, AKIRIN1, AKIRIN2, AKT3, ALDOA, ALG8, ALG9, AMOT, ANKFY1, ANKHD1-EIF4EBP3, ANKRD17, ANKRD40, ANKRD46, ANKRD52, ANP32E, ANXA1, ANXA7, AP3M1, APAF1, APP, APPBP2, AQP3, ARCN1, ARHGAP21, ARHGAP28, ARHGAP35, ARHGAP5, ARHGEF12, ARID1B, ARID5B, ARK2N, ARL5B, ARL6IP1, ARMC1, ARRDC3, ASAP1, ASB6, ASCC3, ASPM, ATAD2B, ATF7, ATF7IP, ATG16L1, ATG2B, ATG9A, ATP11A, ATP1A1, ATP1B3, ATP2A2, ATP2B4, ATP5MC3, ATP5MJ, ATP6AP1, ATP6V0B, ATP6V1B2, ATP6V1F, ATXN1L, ATXN3, ATXN7L3B, AVPI1, AXL, B3GALT6, B4GALT1, B4GALT4, BACE2, BACH1, BAG6, BAHD1, BAMBI, BAP1, BASP1, BCDIN3D, BCL10, BCL11A, BCL2L12, BCL2L2, BCOR, BCORL1, BCS1L, BHLHE40, BIN3, BIRC3, BIRC6, BIVM-ERCC5, BLCAP, BLOC1S2, BLZF1, BMP7, BMPR1A, BMPR2, BPNT2, BPTF, BRAF, BRAP, BRD2, BRMS1L, BRWD3, BTBD7, BTG1, BUB1, C5orf15, C5orf22, CALD1, CALM1, CALM3, CALU, CAND1, CANX, CAPZA2, CARNMT1, CASP3, CAV1, CBX5, CC2D2A, CCDC126, CCDC25, CCDC47, CCNB1, CCND1, CCND2, CCNE2, CCNJ, CCNL1, CCNT2, CCR5, CD55, CDC50A, CDH1, CDH2, CDK12, CDK16, CDK2, CDK4, CDK6, CDKN1B, CDR2, CDYL, CEBPG, CELF1, CELF2, CEMIP2, CENPQ, CEP120, CEP350, CEP55, CERS2, CFL1, CHAC1, CHCHD6, CHD7, CHERP, CHLSN, CHMP7, CHP1, CKAP2L, CKAP5, CLASP2, CLCF1, CLIC4, CLK2, CLSTN1, CNIH1, CNNM2, CNNM4, CNOT11, CNOT7, CNOT9, CNTNAP1, COL1A2, COL3A1, COL8A2, COPB1, COPG1, COPS3, COPZ1, CPD, CPE, CPEB3, CPSF7, CREBL2, CREBRF, CRKL, CRYZ, CSDE1, CSGALNACT2, CSNK1D, CSNK1E, CSNK2A1, CSRNP2, CSTF1, CTBP2, CTNND1, CUL4A, CWC27, CYB561A3, CYP51A1, CYSTM1, DAAM1, DAB2IP, DAPK1, DCAF12, DCAF15, DCAF16, DCDC2, DCP1A, DCP2, DCTN4, DCTPP1, DDB1, DDHD1, DDI2, DDX18, DDX21, DDX5, DDX6, DENND4B, DERL2, DESI2, DFFA, DGCR8, DHX9, DICER1, DIP2A, DKK1, DMPK, DNAJB4, DNAJC27, DNM2, DNPEP, DNTTIP2, DOC2A, DONSON, DPM1, DPP8, DPP9, DPY19L1, DPY30, DSC2, DSEL, DST, DTNA, DUSP2, DVL3, DYNC1H1, DYRK2, DYRK3, E2F2, E2F6, E2F7, EBF2, EBP, ECHDC1, EEA1, EEF2, EEIG2, EHD4, EID1, EIF1AX, EIF2B4, EIF2S3, EIF3B, EIF3G, EIF4G1, EIF4G2, ELAVL1, ELF2, ELF4, EMC6, EML4, ENAH, ENO1, ENTPD4, EPHA3, EPHA7, EPM2AIP1, EPS15, ERBIN, ERI3, ERRFI1, ESF1, ESPL1, ETNK1, ETV3, ETV5, EWSR1, EXOC8, EYA1, EYA3, FADS2, FAM135A, FAM168A, FAM199X, FAM20B, FAM241A, FAM43A, FBL, FBN1, FBRSL1, FBXO22, FBXO28, FBXO30, FBXO8, FEM1A, FERRY3, FGF2, FHIP1A, FIS1, FJX1, FKTN, FLNA, FLNC, FNIP1, FOSL2, FOXJ3, FOXO1, FRS2, FSCN1, FSTL1, FUCA1, FXR1, FXR2, FYRD1, G2E3, G3BP1, G3BP2, GALK2, GALNT6, GATA6, GBE1, GC, GCAT, GCNT2, GDF11, GEMIN4, GGA3, GID8, GLMN, GLRX3, GLTP, GLUL, GMFB, GNB5, GNG5, GNPDA1, GOLGA5, GOT2, GPATCH8, GPR27, GPX1, GRIK4, GSTK1, GTF2A1, GUCY1A1, GXYLT1, H2AC11, H2AX, H2BC3, H2BC5, H3-3B, H3C1, H4C1, H4C11, H4C12, H4C13, H4C14, H4C15, H4C16, H4C2, H4C3, H4C4, H4C5, H4C8, H4C9, HAND1, HAUS2, HAUS6, HCFC1, HDAC4, HDHD2, HEATR1, HECTD1, HECTD4, HELLS, HELZ, HIF1A, HIPK2, HMGA2, HMGCR, HMGXB4, HMMR, HOOK3, HOXA5, HOXA7, HOXA9, HOXB4, HOXB6, HOXB7, HOXB8, HOXC6, HOXC8, HOXD8, HPS3, HSP90AA1, HSP90AB1, HSPA1A, HSPA4L, HUWE1, HYCC1, ICE1, IDH1, IFIH1, IFNGR1, IFT140, IGDCC3, IGDCC4, IGF1R, IGF2BP1, IGF2BP3, IGFBP3, IGFBP7, IL10RB, ING5, INTS14, IPMK, IPO5, IPO7, IPO8, IREB2, ISG20L2, ITGA3, ITGAV, ITGB1, ITGB8, ITPRIPL2, JAGN1, JAM3, JMJD1C, JPH1, JTB, JUN, JUNB, KAT5, KATNAL1, KCNJ2, KCTD1, KDELR2, KDELR3, KDM3B, KDM4A, KDM5A, KDM6A, KHDC4, KIAA1549, KIF18B, KIF24, KIF2A, KIF5B, KLF5, KLHL28, KLHL29, KLHL42, KLHL7, KLHL8, KMT2C, KMT2D, KMT5A, KMT5B, KNL1, KPNA2, KPNA5, KRT5, LAMTOR4, LAMTOR5, LAPTM4B, LARP4, LATS1, LBR, LCLAT1, LCOR, LDB1, LDB2, LDHB, LEMD3, LETMD1, LGR4, LHX4, LIFR, LIN28B, LLGL1, LMO7, LNPEP, LNPK, LONP2, LPAR1, LPP, LRIG2, LRIG3, LRP2, LRRC41, LRRC57, LRRC58, LRRC8A, LSG1, LSM3, LTAP1, LYRM2, MACROH2A2, MAGT1, MAK16, MALT1, MAML1, MAML3, MANEAL, MAP3K1, MAP3K2, MAP3K21, MAP4, MAP4K3, MAPK1, MAPK1IP1L, MARCHF7, MARS2, MAU2, MBNL1, MBNL3, MCAT, MCL1, MCM3, MCM3AP, MDC1, MDM2, MED1, MED10, MED12, MED13, MED14, MED31, MEPCE, METTL17, MGAT4B, MICA, MIDEAS, MIDN, MIEF1, MIER1, MIER3, MIS12, MKI67, MLH3, MMS22L, MOAP1, MOSPD1, MPP2, MRPL22, MRPL34, MRPL35, MRPL39, MRPL40, MRPL50, MRPS14, MRPS16, MRPS17, MSH2, MSL3, MT-ATP6, MT-ATP8, MT-CO3, MT-ND4, MT-ND5, MTCH1, MTCH2, MTF1, MTF2, MTHFR, MTMR14, MTNAP1, MTPN, MTRF1L, MTX3, MUC6, MYBBP1A, MYBL1, MYC, MYCBP2, MYDGF, MYO18A, MYO19, MYO1E, MYO5A, MYOF, NAA30, NAA50, NAP1L1, NAP1L4, NARS1, NBPF14, NCAM2, NCBP2, NCOA2, NDC1, NDFIP1, NDFIP2, NDUFC2, NDUFV3, NEDD4, NEMP1, NET1, NEURL1, NF1, NFATC3, NFIC, NFKBIA, NHLRC2, NHLRC3, NIPA2, NKAPD1, NKIRAS1, NKX6-1, NME4, NOL10, NOL4L, NOLC1, NOTCH2, NPAT, NPM1, NR2C2, NR2F6, NR4A1, NR4A2, NR6A1, NRARP, NRAS, NRBF2, NRBP1, NRDE2, NRXN1, NRXN3, NSD1, NSD3, NT5C2, NUAK2, NUCKS1, NUCLEOLIN, NUDCD1, NUFIP2, NUP155, NUP205, NUP50, NUP58, NUP62, NUPR1, OAT, OGFOD1, OGFRL1, OPA1, OR11H4, OS9, OTUD1, OTUD6B, OXA1L, P2RY1, P3H2, P4HTM, PACRGL, PAFAH1B2, PAK2, PALLD, PAN2, PANK2, PAPOLA, PARD6B, PARS2, PATL1, PAX3, PAX9, PCGF2, PCGF3, PCTP, PCYOX1L, PDCD11, PDCD4, PDCL, PDE12, PDE6D, PDLIM5, PDP1, PEG10, PEX13, PFKFB3, PFN2, PGAM1, PGAP3, PHC3, PHF10, PHF8, PHTF2, PIEZO1, PIGO, PIKFYVE, PISD, PKP4, PLAGL2, PLAT, PLEKHA8, PLK1, PLPP1, PLSCR4, PLXNA1, PMPCA, PNKD, PNN, PNP, POC1A, POFUT3, POFUT4, POGZ, POLR2D, POLR3D, POR, POTEG, POTEM, PPAN-P2RY11, PPP1CA, PPP1CC, PPP1R15B, PPP1R2, PPP1R3B, PPP2CA, PPP2R1A, PPP2R1B, PPP4C, PPP4R1, PPRC1, PPTC7, PRAF2, PRCP, PREB, PRELID2, PRKAG1, PRLR, PROSER1, PROSER3, PRPF19, PRPF8, PRR3, PRSS21, PRSS23, PRTG, PRUNE2, PSMB2, PSMB6, PSMC3, PSMD11, PSMD13, PSMD8, PSME4, PSMG2, PTAR1, PTCH1, PTCHD1, PTP4A1, PTPN2, PTPN4, PTPRG, PUM3, PURA, PXK, PYGO1, R3HDM4, RAB10, RAB21, RAB23, RAB29, RAB2B, RAB31, RAB3IP, RAC1, RAD1, RAD9A, RAF1, RALGPS2, RANBP10, RANBP2, RANBP9, RAP1B, RARS1, RASGRP1, RASSF3, RASSF5, RASSF7, RASSF8, RBBP4, RBBP6, RBM26, RBM8A, RBMX, RBPJ, RC3H1, RCOR3, RDH10, RDH11, REDIC1, REEP2, REL, REPIN1, REV3L, RFC2, RFX1, RFX5, RGL2, RGS17, RGS3, RHEB, RHOA, RHOBTB3, RIC1, RICTOR, RIOX1, RLIM, RMDN1, RMDN3, RNF10, RNF111, RNF122, RNF126, RNF152, RNF19A, RNF220, RNF41, RNF44, RNMT, RORA, RORB, RPA1, RPAP3, RPL17, RPL23, RPL27A, RPL28, RPLP2, RPRD1B, RPS2, RPS25, RPS29, RPUSD2, RRAS2, RSF1, RTL8A, RTL8C, RTN4, RUFY2, RUFY3, S100A9, S100PBP, S1PR1, SAMD10, SAP18, SAR1B, SARAF, SATB2, SBF1, SBNO1, SCAF11, SCAF4, SCAMP1, SCD, SCN11A, SCYL2, SDE2, SEC22C, SEC23IP, SELENOK, SENP6, SERINC5, SERP1, SERPINE1, SERTAD2, SESN2, SETD1A, SETD7, SF3B5, SFMBT1, SFT2D2, SGMS2, SH3GL3, SHMT2, SHOC2, SIK1, SIK2, SIKE1, SKI, SKIL, SKP2, SLAIN1, SLC10A7, SLC12A9, SLC16A1, SLC19A2, SLC20A1, SLC25A17, SLC25A28, SLC25A32, SLC25A36, SLC25A44, SLC30A1, SLC30A6, SLC35E2B, SLC39A1, SLC4A7, SLC5A6, SLC66A1, SLC6A8, SLC71A2, SLC7A11, SLC7A6OS, SLC9A6, SMAD4, SMARCAD1, SMC3, SMG5, SMG7, SMIM13, SMUG1, SNRPD1, SNRPF, SNTB2, SNX16, SON, SOX12, SP1, SP100, SP3, SP4, SPATA2, SPEN, SPG21, SPINT1, SPRR2G, SPRYD4, SPRYD7, SPTSSA, SRCAP, SRD5A1, SREK1IP1, SRF, SRP9, SRPRB, SRRT, SRSF11, SSH3, SSR1, SSX2IP, STAG1, STAT3, STK17B, STK38, STK40, STMP1, STOX2, STPG1, STUB1, STX12, STX16, STX3, STXBP5, SURF4, SUSD6, SUV39H1, SYDE2, SYT9, SYVN1, TAB2, TAF15, TAF5L, TASOR2, TATDN2, TBC1D13, TBC1D14, TBC1D20, TBC1D4, TBL1XR1, TCF20, TENT5C, TES, TET1, TFRC, TGFB1I1, TGFBR1, TGFBR2, TGFBR3, THBS2, TIGD5, TIMM10B, TIMM23, TJAP1, TJP1, TLR4, TM7SF3, TMBIM4, TMBIM6, TMED2, TMEM115, TMEM135, TMEM154, TMEM161B, TMEM167A, TMEM178B, TMEM181, TMEM209, TMEM230, TMEM243, TMEM259, TMEM38B, TMEM41A, TMEM64, TMLHE, TMOD2, TMPO, TMTC3, TMX2, TNFRSF10D, TNFRSF11B, TNRC6A, TNRC6B, TOB1, TOB2, TP53RK, TPCN1, TPST2, TRA2B, TRAP1, TRAPPC9, TRIB1, TRIM27, TRIM37, TRIM44, TRIM65, TRIP12, TRMT1L, TRPC3, TSC2, TSC22D3, TSKU, TSPAN12, TSPAN14, TSPAN3, TSPO, TSPYL1, TTC17, TTC9C, TTI1, TUB, TUBA1B, TUBB, TULP4, TUT4, TXNDC11, TXNDC12, TXNDC16, TXNRD1, U2AF2, UBA1, UBE2C, UBE2E1, UBE2Q1, UBE2R2, UBE2W, UBE2Z, UBE4B, UGCG, UHMK1, UQCRC2, USP11, USP19, USP24, USP25, USP31, USP36, USP5, UTP25, VAMP7, VASH1, VCAN, VCF1, VCL, VCP, VDAC2, VDAC3, VEZT, VIM, VIPAS39, VLDLR, VPS13B, VPS72, WARS2, WASF1, WASF2, WASL, WDCP, WDR3, WDR6, WDR82, WDR91, WIPI1, WWC1, XBP1, XPO7, XRN1, XYLT2, YAF2, YIPF3, YIPF6, YOD1, YPEL5, YTHDF1, YWHAB, YWHAG, YY1, ZBED1, ZBTB1, ZBTB24, ZBTB26, ZBTB33, ZBTB37, ZBTB39, ZBTB4, ZBTB6, ZC3HAV1, ZCCHC14, ZCCHC9, ZDHHC12, ZDHHC5, ZFHX3, ZFHX4, ZFP64, ZFYVE26, ZMYND11, ZNF146, ZNF148, ZNF223, ZNF260, ZNF264, ZNF281, ZNF283, ZNF33A, ZNF354B, ZNF398, ZNF462, ZNF473, ZNF507, ZNF512B, ZNF525, ZNF529, ZNF544, ZNF557, ZNF559, ZNF561, ZNF581, ZNF614, ZNF639, ZNF644, ZNF658, ZNF691, ZNF704, ZNF763, ZNF770, ZNF827, ZNF850, ZNFX1, ZRANB1, ZSCAN12, ZSWIM1, ZXDA
Column: oncotarget-08-96154-s004.xls-Targets-HG-IEN_vs_LG-IEN-Target_genes_for_miRNAs_differentially_expressed_between_HG-IEN_and_LG-IEN
Caption: were related to ‘microRNAs in cancer’, ‘proteoglycans in cancer’, ‘hepatitis B’ and ‘cell cycle’ (**Supplementary Table 4**)

Genes (451): AAK1, ABHD17B, ABL1, ABRACL, ACBD3, ACO1, ACTL6A, ACTN1, ADAM10, ADD1, AEN, AGFG1, AKT2, ALDOA, ANXA7, AP1G2, AP3S2, APMAP, ARF3, ARGLU1, ARL8A, ARPP19, ATF6, ATP11B, ATP5MC2, ATP6V1H, ATXN1L, AVL9, AZIN1, BABAM1, BACH1, BAG6, BAIAP2, BAZ1A, BCHE, BCL2A1, BRCA1, BRCA2, BRK1, BRMS1L, BRWD1, BTBD3, BTG2, C1RL, C1orf21, CALU, CAPN2, CARD10, CARD8, CARHSP1, CASK, CBX6, CCDC117, CCNA2, CCNB1, CCR9, CD40LG, CD80, CD81, CD83, CD84, CD86, CDC23, CDC25A, CDC25B, CDC73, CDKN1A, CDKN3, CDS2, CECR2, CFH, CHMP4B, CIP2A, CLASP1, CLIC4, CLIP1, CMC2, CNNM3, COPA, CPNE1, CPNE3, CPNE8, CSDE1, CXCL8, CXCR4, DAZAP2, DBF4B, DCAF16, DCUN1D4, DDHD1, DDX21, DDX60, DEDD, DHRS1, DHX40, DHX8, DKC1, DNAJB4, DNM2, DNPH1, DYNLL2, EDARADD, EFNA5, EGFR, EIF4A3, EIF4EBP2, EIF4G2, ELK4, EML1, EPB41L4A, EPSTI1, ERBB4, ERRFI1, ETAA1, ETNK1, EVC, FADD, FAF1, FAM111A, FAM8A1, FANCF, FAS, FASTK, FBXL19, FBXL3, FBXO3, FERRY3, FLI1, FNBP4, FXR1, G3BP1, GART, GATAD2B, GIGYF1, GIMAP4, GLTP, GNAI2, GOPC, GPANK1, GRPEL1, GSK3B, GTPBP3, H4C2, HAPSTR1, HAS2, HDAC7, HEATR1, HERPUD1, HIPK1, HLA-C, HLA-DPA1, HM13, HNRNPA2B1, HNRNPA3, HNRNPF, HNRNPU, HNRNPUL1, HOXB8, HSPA1A, HSPA1B, HSPA4L, HSPH1, HYOU1, IER2, IER5L, IFI27, IFI44, IFI44L, IFIT1, IFIT3, IFIT5, IFITM1, IFITM2, IFITM3, IGF2BP1, ING3, INTU, IQCE, IRAK1, IRAK2, IREB2, IRF4, IRF7, ISG15, ISG20L2, ITCH, ITGB2, ITGBL1, ITPRIPL2, JADE2, JUN, KBTBD6, KDM5B, KIAA0040, KIAA1586, KIF22, KLF9, KLHL15, KLHL20, KLHL42, KMT2C, KSR1, L1CAM, LATS1, LCOR, LMO2, LMTK2, LNPEP, LRRC58, LRRC8D, LTA4H, LTB4R2, LY75, MAML1, MAP3K5, MAP3K7, MAPRE3, MBOAT1, MDFIC, MDM2, MEA1, MED13, METRNL, MID1, MIDEAS, MIDN, MKLN1, MOB1A, MOB1B, MOSMO, MR1, MSC, MTHFD1, MTPN, MTUS2, MVD, MX2, MYL12B, NACC2, NAPG, NCAPG2, NDC1, NEK7, NF1, NF2, NFE2L1, NFIX, NFKB1, NLGN1, NMI, NR6A1, NSD1, NUFIP2, NUP153, NUP42, NUP58, OASL, OAZ1, OGFOD1, OLFML2A, OSBPL1A, OTUD1, P2RX5, PA2G4, PABPN1, PAFAH2, PAPOLA, PCDHGB6, PCMTD2, PDP1, PDS5A, PELI1, PHB2, PHF20L1, PHF23, PHF3, PIGB, PLA1A, PLAG1, PLEKHM1, PLIN2, PMF1, POLR2E, PPHLN1, PPP1R1C, PPP2R5D, PPRC1, PRKAA1, PRKDC, PRPF8, PRRC2A, PSMD3, PTAR1, PTBP3, PTGS2, PTMS, PTPA, PWP2, RAB18, RAB20, RAD54L, RAD54L2, RAD9A, RAG1, RAPGEF5, RAPH1, RASSF5, RBL1, RBM26, REL, RER1, REV3L, RFX5, RFX7, RGS13, RHBDD1, RHPN2, RIC1, RNASET2, ROCK1, RORA, RPL11, RPS3, RPS6, RSAD2, SAMD9L, SCAF8, SCARF2, SDCBP, SEC61A1, SERPINB9, SESN3, SESTD1, SF1, SFT2D2, SKA2, SLC16A3, SLC17A5, SLC1A5, SLC22A15, SLC25A33, SLC26A2, SLC2A12, SLC2A3, SLC38A1, SLC4A1AP, SLC50A1, SLFN11, SLK, SLPI, SMAD4, SMARCAD1, SNRNP27, SNTG2, SOX4, SPATS2L, SPEN, SPP1, SQSTM1, SREK1, SRPK1, SRPRB, SRSF1, SRSF11, STARD7, STAT1, STAT5B, STC1, STIM1, STK40, STMN3, STON2, STX12, STXBP2, SUPT16H, SYNJ1, SYT12, TAB2, TBC1D24, TCF20, TENT4B, TET3, TFF3, TFG, THAP5, TLR2, TLR4, TMBIM6, TMEM164, TMEM41B, TMEM67, TMPPE, TMT1A, TMTC2, TNFAIP8, TNIK, TNPO1, TNRC6A, TOMM70, TP53INP1, TPD52, TRAF6, TRAK2, TRAM1, TRIM22, TRIM26, TRMT112, TSPAN14, TSPYL1, TULP4, TXLNG, TXNIP, UBN2, UHMK1, ULK1, USP54, VANGL1, VEGFA, VWCE, WASF2, WASL, WDR36, YOD1, YTHDF2, YTHDF3, ZBTB22, ZBTB32, ZBTB33, ZC3H10, ZDHHC12, ZDHHC13, ZDHHC16, ZHX1, ZNF12, ZNF175, ZNF197, ZNF24, ZNF257, ZNF26, ZNF264, ZNF367, ZNF410, ZNF490, ZNF493, ZNF597, ZNF620, ZNF678, ZNF768, ZNF823, ZNF92, ZSWIM4
Column: oncotarget-08-96154-s004.xls-Targets-HG-IEN_vs_LG-IEN-Unnamed_1; oncotarget-08-96154-s004.xls-Targets-HG-IEN_vs_NM-Unnamed_18
Caption: were related to ‘microRNAs in cancer’, ‘proteoglycans in cancer’, ‘hepatitis B’ and ‘cell cycle’ (**Supplementary Table 4**)

Genes (492): AAK1, ABHD17B, ABHD2, ABL1, ABRACL, ACBD3, ACO1, ACTL6A, ACTN1, ADAM10, ADD1, AEN, AFF1, AGFG1, AGO1, AKT2, AKT3, ALDOA, ANXA7, AP1G2, AP3S2, APMAP, ARF3, ARFGEF3, ARGLU1, ARL8A, ARPC5, ARPP19, ASAP2, ATAD1, ATF6, ATP11B, ATP13A3, ATP1A1, ATP5MC2, ATR, ATXN1L, ATXN2L, AVL9, AZIN1, BABAM1, BAG6, BAIAP2, BAZ1A, BCAT2, BCHE, BCL2L13, BCL7B, BCLAF1, BICD2, BLOC1S2, BRK1, BRMS1L, BRWD1, BTBD3, BTG2, C1RL, CALU, CAMSAP1, CAMTA1, CAPN2, CARD10, CARD11, CARD8, CARHSP1, CASK, CBX6, CCDC117, CCDC80, CCL3, CCNB1, CCNT2, CD276, CD44, CD81, CD84, CDC23, CDC25A, CDC25B, CDC42, CDC73, CDK5RAP1, CDKN1A, CDS2, CECR2, CENPU, CFTR, CHMP4B, CIP2A, CLASP1, CLTC, CMC2, CNNM3, COL4A1, COL5A2, COPA, COPS2, CPNE1, CPNE8, CPSF2, CPSF6, CREB3L2, CSDE1, CSNK1D, CSNK1E, CSNK1G3, DBF4B, DCAF16, DCUN1D4, DDHD1, DDX21, DDX60, DEDD, DHRS1, DHX40, DHX8, DKC1, DNAJB4, DNM2, DNPH1, DYNLL2, EDARADD, EFNA5, EIF4A3, EIF4EBP2, EIF4G2, ELK4, EML1, EPB41L4A, ERRFI1, ETAA1, ETNK1, EVC, EXOC6B, FAM111A, FAM8A1, FANCF, FASTK, FBRS, FBXL19, FBXL3, FBXO28, FBXO3, FBXO34, FERRY3, FHIP1A, FLI1, FLNA, FNBP4, FXR1, FZD1, G3BP1, GART, GATAD2B, GIGYF1, GINS1, GLTP, GMFB, GNAI2, GOLGA7, GOPC, GORASP2, GPANK1, GRAMD1A, GRPEL1, GSK3B, GTPBP3, H4C2, HAPSTR1, HAS2, HEATR1, HERPUD1, HIPK1, HLA-C, HLA-DPA1, HM13, HNRNPA2B1, HNRNPA3, HNRNPD, HNRNPF, HNRNPU, HNRNPUL1, HOXB8, HPCAL1, HSPA1A, HSPA1B, HSPA4L, HSPH1, HYOU1, ICE1, IER2, IGF1R, IGF2BP1, ING3, INTS6L, INTU, IQCE, IRAK1, IREB2, ISCU, ISG20L2, ITCH, ITPRIPL2, ITSN2, JADE2, JUN, KBTBD6, KCTD15, KCTD3, KDM5B, KIAA0040, KIAA1586, KIF1B, KIT, KLF4, KLF9, KLHL15, KLHL20, KLHL42, KMT2C, KMT2E, KSR1, LATS1, LCOR, LFNG, LIMK1, LMTK2, LNPEP, LRRC36, LRRC58, LRRC8D, LTA4H, LTB4R2, LYPLA1, MACF1, MAML1, MAP1B, MAP3K5, MAP3K7, MAPRE3, MARF1, MBOAT1, MDFIC, MDM2, MEA1, MED13, METRNL, MID1, MIDEAS, MIDN, MKLN1, MMGT1, MMP16, MOB1A, MOB1B, MOSMO, MR1, MT-CO1, MTCL2, MTHFD1, MTPN, MYH14, MYL12B, NACC2, NAPG, NCAPG2, NDC1, NEK7, NF1, NF2, NFE2L1, NFKB1, NLGN1, NR6A1, NSD1, NSFL1C, NUCKS1, NUFIP2, NUP153, NUP42, NUP58, OAZ1, OGFOD1, OR8U1, OTUD1, P2RX5, PABPN1, PAFAH2, PAPOLA, PAPPA, PBX1, PCDHGB6, PCMTD2, PDGFA, PDK4, PDP1, PDS5A, PEAK1, PGM1, PHB2, PHF20L1, PHF23, PHF3, PHKB, PHTF2, PIGB, PJA2, PLA1A, PLA2G4A, PLAG1, PLEKHM1, PLIN2, PLS3, PLSCR4, POLR2E, POMT2, PPA1, PPHLN1, PPP2R5D, PPRC1, PRDM2, PRKAA1, PRKDC, PRPF8, PRRC2A, PSMD3, PTAR1, PTBP3, PTGS2, PTMS, PTPA, PWP2, RAB18, RAB20, RAD54L2, RAD9A, RAPGEF5, RAPH1, RASSF5, RBL1, RBM26, RBM4, RCE1, REL, RER1, REV3L, RFX5, RFX7, RHBDD1, RHEB, RHOA, RHPN2, RIC1, RNASET2, RORA, RPL10A, RPL11, RPS3, RPS6, SART3, SCAF8, SCARF2, SEC61A1, SEMA7A, SERBP1, SERPINB9, SESN3, SESTD1, SETD1A, SF1, SFT2D2, SKA2, SLC16A3, SLC17A5, SLC19A2, SLC1A5, SLC22A15, SLC25A33, SLC26A2, SLC2A12, SLC2A3, SLC38A1, SLC4A1AP, SLC50A1, SLC71A1, SLFN11, SLK, SMARCAD1, SNRNP27, SORT1, SOX4, SP3, SPEN, SQSTM1, SREK1, SRPK1, SRPRB, SRSF1, SRSF11, SSR3, STARD7, STAT1, STAT5B, STC1, STIM1, STK40, STMN3, STRAP, STX12, STXBP2, SUPT16H, SYNJ1, TAB2, TBC1D16, TBC1D24, TCF20, TENT4B, TET3, TFG, THAP5, THBS1, TLN1, TMBIM6, TMEM164, TMEM216, TMEM41B, TMPPE, TNFAIP8, TNIK, TNPO1, TNRC6A, TOMM70, TP53INP1, TPD52, TPM1, TRAF6, TRAK2, TRIM26, TRMT112, TRPS1, TSLIG3B, TSPAN3, TSPYL1, TULP4, TXLNG, TXNIP, U2SURP, UBE2G1, UBN2, UHMK1, ULK1, USF3, USP33, USP54, VANGL1, WASL, WDR36, XPO4, YTHDF2, YTHDF3, YWHAB, ZBTB33, ZBTB40, ZBTB47, ZC3H10, ZDHHC16, ZFAND6, ZHX1, ZNF107, ZNF12, ZNF175, ZNF197, ZNF208, ZNF24, ZNF257, ZNF26, ZNF264, ZNF3, ZNF367, ZNF410, ZNF43, ZNF490, ZNF493, ZNF597, ZNF620, ZNF676, ZNF678, ZNF768, ZNF823, ZNF92, ZSCAN29, ZSWIM4
Column: oncotarget-08-96154-s004.xls-Targets-HG-IEN_vs_LG-IEN-Unnamed_2; oncotarget-08-96154-s004.xls-Targets-HG-IEN_vs_NM-Unnamed_8
Caption: were related to ‘microRNAs in cancer’, ‘proteoglycans in cancer’, ‘hepatitis B’ and ‘cell cycle’ (**Supplementary Table 4**)

Paper: PMC5707088 (part 1 of 17)
